Gene lists read by software from the paper's tables and supplementary files (Rummagene). Names were converted to human gene symbols, whatever the organism studied; row order is not kept.

Genes (18): ACTG2 COL17A1 DST HAS3 KLK5 KLK7 KRT14 KRT15 KRT17 KRT5 KRT6B MUCL1 OXTR PPP1R1B SAA1 SOX10 STAC2 SYNM
Column: genes-06-01201.nxml--Gene_Symbol
Caption: related genes were found to significantly vary between the two groups (Table 5 and **Table 6**)  KEGG pathway analysis of DEGs and their fold changes in microarray dataProtein digestion and absorptionCOL5A2COL1A1KCNN4MMEFocal adhesionMETLAMC2CAV2MYLKSalivary secretionCST1RYR3Drug metabolism cytochrome P450GSTP1ALDH3A1ALDH1A3Phenylalanine metabolism

Genes (13): ALDH1A3 ALDH3A1 CAV2 COL1A1 COL5A2 CST1 GSTP1 KCNN4 LAMC2 MET MME MYLK RYR3
Column: genes-06-01201.nxml--Pathway

Paper: PMC4690035
